Paper: PMC11156608
Source: Rummagene, which extracts columns of genes from supplementary tables. Genes are given as human symbols even where the study used another organism, and not in the table's order.

Column: mmc4.xlsx-MAPK_EMT-Unnamed_1; mmc4.xlsx-MAPK_EMT-Unnamed_11
Genes (69): ASPM, BRCA1, CCNB1, CCND1, CDC6, CDCA7, CENPA, CENPU, CEP55, CHUK, CKS1B, CMC2, CRLF3, CRY1, DCK, DSCC1, ESPL1, FABP5, FBXO41, HILPDA, IKBKB, KIF20A, KIF23, LRP8, MAP2K7, MAP3K2, MAP3K6, MAP3K7, MAP4K1, MAP4K3, MAP4K5, MAPK12, MAPK13, MAPK14, MAPK6, MAPK8, MKNK1, MKNK2, MSANTD3, MSH2, MYC, NDC80, NFKB1, ORC6, PHLDA1, PKMYT1, PLAUR, PLCG2, PLK1, PLK4, PRIM1, RAC1, RAPGEF2, RFC4, RFC5, RPS6KA3, RTEL1, RUNX1, SKA3, SP1, STMN1, TFDP1, TGFB1, TUBA1A, TUBG1, UGGT2, UHRF1, VCAN, ZWINT
